Paper: PMC8861363
Gene lists read by software from the paper's tables and supplementary files (Rummagene). Names were converted to human gene symbols, whatever the organism studied; row order is not kept.

Column: Table_1.doc-0-Node
Caption: chain of T cell receptor-associated protein kinase 70 (ZAP70), and interferon gamma (IFNG) ( **Table S1**)  Click here for additional data file
Genes (10): CD19 CD247 CD28 CD69 CD80 CTLA4 FCGR3B IFNG IL10 ZAP70
